Paper: PMC9999565
Gene lists read by software from the paper's tables and supplementary files (Rummagene). Names were converted to human gene symbols, whatever the organism studied; row order is not kept.

Column: 12886_2023_Article_2817.nxml--Same_Strand_Gene_with_Overlap
Caption: the noncoding RNA transcripts, we predicted the potential targets of noncoding RNA transcripts. Table **2**  Analysis of neighbor genes of the noncoding RNA transcripts (Group C versus Group A)PPFIA1GALNT2PVALBGRM3HHATLKCNE2ZYG11ARALYACTBL2SEMA5AMYOZ3VCANSNX31MLECEP400TMTC1NAA25PAX5PLCB2ADAMTS18FOXK2C17orf75AC005324.3 TRIM16PSMG2FBXO27U2SURP
Genes (8): METTL4, AOPEP, LARP6, SLC30A8, VAMP3, CEP76, RERG, CSMD1

Column: 12886_2023_Article_2817.nxml--Up_Stream_Gene_in_10_000_bp
Genes (11): LYPLA1, RERG, WDR5, CAMTA1, METTL4, RHBDL3, RNF126, CYLD, CEP76, SRSF4, LARP6

Column: 12886_2023_Article_2817.nxml--Down_Stream_Gene_in_10_000_bp
Genes (5): PER3, METTL4, POLRMT, SLC30A8, ADAMTS6

Column: 12886_2023_Article_2817.nxml--Complementary_Strand_Gene_with_Overlap
Genes (25): EP400, GRM3, MYOZ3, SEMA5A, KCNE2, ACTBL2, HHATL, PPFIA1, PLCB2, PSMG2, VCAN, PAX5, PVALB, U2SURP, SNX31, ADAMTS18, FBXO27, ZYG11A, MLEC, RALY, FOXK2, C17orf75, TMTC1, GALNT2, NAA25

Column: 12886_2023_2817_MOESM6_ESM.docx-0-Same_Strand_Gene_with_Overlap
Caption: A total of 3**2**  Additional file 6: Table S2. Analysis of neighbor genes of the noncoding RNA transcripts (Group B versus Group C)
Genes (5): LARGE1, ZNRF3, TSPAN16, MTURN, RERG

Column: 12886_2023_2817_MOESM6_ESM.docx-0-Up_Stream_Gene_in_10000bp
Caption: A total of 3**2**  Additional file 6: Table S2. Analysis of neighbor genes of the noncoding RNA transcripts (Group B versus Group C)
Genes (7): TSPAN16, RERG, CYLD, SIX6, SLC25A47, PTPN2, TNFSF4

Column: 12886_2023_2817_MOESM6_ESM.docx-0-Complementary_Strand_Gene_with_Overlap
Caption: A total of 3**2**  Additional file 6: Table S2. Analysis of neighbor genes of the noncoding RNA transcripts (Group B versus Group C)
Genes (19): WASF2, WARS1, ZYG11A, MRI1, CYYR1, C14orf39, DDHD1, PPP1R3B, HDAC9, ATG101, LYLDT1, ARPP21, ANO4, RNF175, HHATL, TMTC1, GINS4, ALDH8A1, RAB3D
